Paper: PMC12077316
Gene lists read by software from the paper's tables and supplementary files (Rummagene). Names were converted to human gene symbols, whatever the organism studied; row order is not kept.

Column: fcell-13-1541953.nxml--Gene_Name
Genes (8): ACTBL2, COL1A1, GAPDH, IL6, IL6R, LOX, MYC, SNAI1
